Gene lists read by software from the paper's tables and supplementary files (Rummagene). Names were converted to human gene symbols, whatever the organism studied; row order is not kept.

Genes (31): TRAF6, ESR1, ANK3, ADRA2A, BUB1B, CSF1, ABCC8, TTF1, EGFR, GNAO1, VWF, NR2C1, CYSLTR2, PPARG, SERPINA3, INSIG2, ESRRA, COL17A1, VAV1, TBX4, EGF, RXRA, PPARA, FGFR2, ERBB4, TP53, TACR1, AREG, STMN1, RORB, ESRRG
Column: 13040_2022_311_MOESM1_ESM.docx-0-Target_Node; 13040_2022_311_MOESM2_ESM.xlsx-Sheet1-Target_Node
Caption: while label function reuse usually provided less benefit (AUROC Fig. 2, AUPR Supplemental Fig. **6**)  Additional file 1

Paper: PMC9578183
